Source: Rummagene, which extracts columns of genes from supplementary tables. Genes are given as human symbols even where the study used another organism, and not in the table's order.

Genes (32): ADAMTS12, AEN, APOC1, CBLB, CETP, CFH, COL5A3, CR1, CTXN1, EPHA1, FXN, GRIN2B, HMGCR, LARP1, MMP1, NAPRT, NAV2, NME8, NTM, OPRD1, PML, POT1, PSMA5, SORL1, SPON1, STOML1, TOMM40, TP53INP1, TREM2, TREML2, UNC5C, WDTC1
Column: v1.xml-Table_6-Gene

Paper: PMC6818723
